Paper: PMC12529081
Source: Rummagene, which extracts columns of genes from supplementary tables. Genes are given as human symbols even where the study used another organism, and not in the table's order.

Column: SC-016-D5SC05285H-s001.pdf-2-L28
Genes (10): RPL29, RPL32, RPL34, RPL35, RPL36, RPL37, RPL38, RPL39, RPL41, UBA52
